Paper: PMC13583112
Source: Rummagene, which extracts columns of genes from supplementary tables. Genes are given as human symbols even where the study used another organism, and not in the table's order.

Column: v1.xml-TABLE_1-Unnamed_0; v2.xml-TABLE_1-Unnamed_0
Genes (11): ANXA2 C7 COL4A1 EDN1 IGSF3 LRRN1 NPTX1 QSOX1 SLAMF7 SPINT1 THBS2

Column: ADVS-9999-e77687-s001.docx-0-Protein_name; ADVS-9999-e77687-s001.docx-2-Protein_name; ADVS-13-e77687-s001.docx-0-Protein_name; ADVS-13-e77687-s001.docx-2-Protein_name
Genes (18): ANXA2 APOC1 C7 CCN3 COL4A1 EDN1 IGSF3 LRRN1 LTBP2 NOS1 NPTX1 QSOX1 RLN2 RSPO1 SHISA5 SLAMF7 SPINT1 THBS2

Column: ADVS-9999-e77687-s001.docx-5-Unnamed_0; ADVS-13-e77687-s001.docx-5-Unnamed_0
Genes (93): ACE2 ADAMTSL2 ADGRV1 ANGPT2 ANXA2 AOC3 APLP1 APOA1 APOB APOC1 AREG B4GAT1 BCAM BCAN C7 CA4 CCL19 CD274 CD80 CEACAM3 CEACAM6 CLEC4M CLU COL24A1 COL5A1 CSRP3 DPY30 EDN1 EPB41L5 F2 FCRL5 FES FGF23 FLT3LG GALNT5 HGFAC IGFBP7 IGSF3 ITGB6 ITGBL1 ITIH4 KCTD5 KLRC1 LAMB1 LMNB2 LRTM2 LTBP2 LY96 LYAR MAD1L1 MAG MAMDC2 MFAP4 MYBPC1 NCAN NFASC NPL NPTX1 NRP2 OCLN PDXDC1 PMS1 POLR2F POMC PRKCQ PROS1 PTPN9 QSOX1 RBFOX3 RCOR1 RFC4 ROBO2 SELENOP SEMA7A SEPTIN8 SETMAR SEZ6L2 SFTPA2 SLAMF7 SLITRK1 SPINT1 SRPX TCOF1 THBS2 TMED10 TNFRSF10B TNFSF12 TNNI3 UXS1 VEGFD VNN1 WARS1 ZBTB17

Column: ADVS-9999-e77687-s001.docx-6-Unnamed_0; ADVS-13-e77687-s001.docx-6-Unnamed_0
Genes (108): ACE2 ACVRL1 ADAM12 ANGPT2 ARNT ASGR1 BAMBI CALCB CCL21 CCN3 CD22 CDHR2 CHCHD10 CHCHD6 CKAP4 CLEC4C COL18A1 COL4A1 COL5A1 COL6A3 COLEC12 COX6B1 CPXM2 DTNB EDA2R EDN1 EFHD1 EFNA4 ENAH ERP44 FABP1 FABP3 FABP5 FDX2 FGF5 FKBP4 FLT1 GAS2 GCHFR GDF15 GGT1 GIPC2 GM2A GRP HDGF HGF HRC HSPB6 HSPG2 IGFBP4 IGFBP7 IL17C IL17RA IL36G INSL5 KIF1C KLK3 KLK4 KLKB1 LAMA4 LAYN LEFTY2 LGALS1 LMOD1 LRRN1 LTBP2 LTBP3 MB MDK MMP7 NEB NFIC NOS1 NPL NPTX2 NT5C1A NUCB2 OGN PALM2AKAP2 PENK PGF PIGR PSMG3 RBFOX3 RBP5 REN RLN2 RNASE6 RSPO1 SCRG1 SEL1L SEPTIN8 SHISA5 SPINK8 SPON2 STC1 TAFA5 TGFB1 THBS2 TIMP1 TMED4 TNFRSF10B TNFRSF12A TNFRSF19 TNFRSF1A TSPYL1 TST WFDC2

Column: ADVS-9999-e77687-s001.docx-7-Protein; ADVS-9999-e77687-s001.docx-8-Protein; ADVS-13-e77687-s001.docx-7-Protein; ADVS-13-e77687-s001.docx-8-Protein
Genes (12): ANXA2 C7 COL4A1 EDN1 IGSF3 LRRN1 LTBP2 NPTX1 QSOX1 SLAMF7 SPINT1 THBS2

Column: ADVS-9999-e77687-s001.docx-9-Protein; ADVS-13-e77687-s001.docx-9-Protein
Genes (11): ANXA2 APOC1 C7 EDN1 IGSF3 LTBP2 NPTX1 QSOX1 SLAMF7 SPINT1 THBS2

Column: ADVS-9999-e77687-s001.docx-10-Protein; ADVS-13-e77687-s001.docx-10-Protein
Genes (10): CCN3 COL4A1 EDN1 LRRN1 LTBP2 NOS1 RLN2 RSPO1 SHISA5 THBS2

Column: ADVS-9999-e77687-s002.xlsx-IPAH_incidence-Supplementary_Table_10-2_All_MR_results_for_proteins_epidemiologically_associated_with_IPAH_incidence; ADVS-13-e77687-s002.xlsx-IPAH_incidence-Supplementary_Table_10-2_All_MR_results_for_proteins_epidemiologically_associated_with_IPAH_incidence
Genes (65): ADAMTSL2 ANGPT2 ANXA2 AOC3 APOA1 APOC1 AREG B4GAT1 BCAM BCAN C7 CA4 CCL19 CD274 CD80 CEACAM6 CLEC4M CLU COL24A1 COL5A1 DPY30 EDN1 F2 FCRL5 FGF23 FLT3LG GALNT5 HGFAC IGFBP7 IGSF3 ITGB6 ITGBL1 ITIH4 KCTD5 LAMB1 LMNB2 LRTM2 LTBP2 LY96 MAD1L1 MAMDC2 MFAP4 NCAN NFASC NPL NPTX1 NRP2 OCLN POMC PROS1 QSOX1 ROBO2 SEMA7A SETMAR SEZ6L2 SFTPA2 SLAMF7 SLITRK1 SPINT1 THBS2 TNFRSF10B TNFSF12 UXS1 VNN1 WARS1

Column: ADVS-9999-e77687-s002.xlsx-IPAH_mortality-Supplementary_Table_11-2_All_MR_results_for_proteins_epidemiologically_associated_with_mortality; ADVS-13-e77687-s002.xlsx-IPAH_mortality-Supplementary_Table_11-2_All_MR_results_for_proteins_epidemiologically_associated_with_mortality
Genes (84): ACVRL1 ADAM12 ANGPT2 ASGR1 CALCB CCL21 CCN3 CD22 CDHR2 CHCHD10 CHCHD6 CKAP4 COL18A1 COL4A1 COL5A1 COL6A3 COLEC12 CPXM2 EDN1 EFHD1 EFNA4 ENAH ERP44 FABP1 FABP3 FGF5 FKBP4 GAS2 GCHFR GDF15 GGT1 GIPC2 GM2A GRP HDGF HGF HRC HSPG2 IGFBP7 IL17C IL17RA IL36G INSL5 KIF1C KLK3 KLK4 KLKB1 LAMA4 LAYN LEFTY2 LGALS1 LMOD1 LRRN1 LTBP2 LTBP3 MDK MMP7 NOS1 NPL NPTX2 NUCB2 OGN PALM2AKAP2 PENK PGF PIGR RBP5 REN RLN2 RNASE6 RSPO1 SCRG1 SHISA5 SPINK8 SPON2 STC1 TAFA5 TGFB1 THBS2 TNFRSF10B TNFRSF12A TNFRSF19 TSPYL1 TST
